Paper: PMC12548390
Source: Rummagene, which extracts columns of genes from supplementary tables. Genes are given as human symbols even where the study used another organism, and not in the table's order.

Column: jvi.00823-25-s0002.xlsx-Sheet1-Unnamed_1
Genes (9): GBP1, ATL1, IFIT1, IFI6, IFIT2, IFIT5, ACE2, IFIT3, IFI44
